Paper: PMC5813412
Source: Rummagene, which extracts columns of genes from supplementary tables. Genes are given as human symbols even where the study used another organism, and not in the table's order.

Column: 13058_2018_940_MOESM1_ESM.xlsx-Table_S1-Gene
Caption: protein profiling, sets of 382 and 393 antibodies derived from the Human Protein Atlas [**1**]  Tables S1-S2 Complete list of antibodies included in serum bead array (SBA) 1 and 2 (sheet 1 and 2). Table S7 Summary of antibody validation (sheet 3). (XLSX 71 kb)
Genes (247): ABCB1, ACAD9, ACKR3, ACLY, ACOT12, ACOX2, ACOX3, ACSM3, AFDN, AGER, ANAPC1, ARHGEF2, ATM, ATRIP, BAG2, BARD1, BCL2L1, BDH1, BLM, BMP4, CA9, CASP2, CASP3, CAV2, CCL7, CCND2, CCND3, CCR10, CCR2, CCR9, CD274, CD34, CDC25A, CDC27, CDK2, CDK4, CDSN, CFLAR, CHEK1, CLDN15, CLDN17, CLDN2, CLDN6, COL1A2, COL5A1, COLEC12, CST6, CTSV, CXCL10, CXCR1, CXCR2, CYBB, CYP2S1, DACH1, DCLRE1B, DECR2, DLD, DNM1, DOCK1, DSP, DUOX2, EHHADH, EME1, EPB41, ERBB3, ERCC1, ERCC2, ERCC3, ERCC4, ERCC5, EXO1, EXOC2, F11R, FABP5, FANCA, FANCD2, FANCG, FARP2, FASLG, FH, FOXC2, FOXP3, FUT1, GALM, GAR1, GATA3, GBE1, GBP1, GCDH, GCLC, GDF6, GLI1, GPD2, GPI, GPX1, GRB7, GSTP1, GYS2, HGF, HK2, HMGCS1, HNRNPA2B1, IDH3A, IDH3B, IDO1, IGF1R, IGFBP5, IL10, IL12B, IL4, ILK, ITGA4, ITGAL, KISS1, KISS1R, KITLG, KRT1, LAMB1, LATS1, LIG1, LIN28A, LIN28B, LIPE, LLGL2, LMO7, MAPK12, MAPK8, MARK2, MCEE, MCM2, MDH1, MDH1B, MDM2, METAP2, MLH1, MLH3, MMP11, MMUT, MSH3, MSRA, MYC, MYCN, MYH10, NECTIN3, NODAL, NOS2, NOS3, NOTCH2, NOTCH3, NOTCH4, NRP2, NT5E, NUDT6, OXCT2, PARD3, PARD6A, PATJ, PC, PDK3, PDK4, PDPR, PGAM2, PGLS, PGM2, PIF1, PLA2G4A, PLA2G5, PLAT, PLCG1, PMS1, PMS2, PPL, PRDX5, PRKAA2, PRKCB, PRNP, PROK2, PTCH1, PTGES3, PTGR1, PYCARD, RAB5A, RAD18, RAD21, RAD51, RASA1, RASSF1, RBBP8, RFC1, RNF8, S1PR1, SART1, SDHA, SGCE, SHH, SIGLEC11, SIRPB1, SIRT6, SKP2, SLC2A1, SLC39A6, SLX4, SMAD6, SMG6, SNAI1, SORBS1, SOX2, STN1, SUCLA2, SUCLG1, SYMPK, TALDO1, TCF20, TCF3, TEP1, TERF1, TERT, TGFA, TGFB2, THBS2, TIAM1, TIE1, TIMP1, TJP2, TJP3, TM9SF1, TMEFF1, TMEM132A, TMEM86A, TNF, TNFSF10, TNKS2, TOPBP1, TP73, TPP1, TRAPPC6A, TXNRD1, UQCRFS1, VCL, WASF2, WWC1, XBP1, XIAP, XPA, XPC, YAP1, YBX3

Column: 13058_2018_940_MOESM1_ESM.xlsx-Table_S1-ENSG
Genes (244): ABCB1, ACAD9, ACKR3, ACLY, ACOT12, ACOX2, ACOX3, ACSM3, AFDN, AGER, ANAPC1, ARHGEF2, ATM, ATRIP, BAG2, BARD1, BCL2L1, BDH1, BLM, BMP4, CA9, CASP2, CASP3, CAV2, CCL7, CCND2, CCND3, CCR10, CCR2, CCR9, CD274, CD34, CDC25A, CDC27, CDK2, CDK4, CDSN, CFLAR, CHEK1, CLDN15, CLDN17, CLDN2, CLDN6, COL1A2, COL5A1, COLEC12, CST6, CTSV, CXCL10, CXCR1, CXCR2, CYBB, CYP2S1, DACH1, DCLRE1B, DECR2, DLD, DNM1, DOCK1, DSP, DUOX2, EHHADH, EME1, EPB41, ERBB3, ERCC1, ERCC2, ERCC3, ERCC4, ERCC5, EXO1, EXOC2, F11R, FABP5, FANCA, FANCD2, FANCG, FARP2, FASLG, FH, FOXC2, FOXP3, FUT1, GALM, GAR1, GATA3, GBE1, GBP1, GCDH, GCLC, GDF6, GLI1, GPD2, GPI, GPX1, GRB7, GSTP1, GYS2, HGF, HK2, HMGCS1, HNRNPA2B1, IDH3A, IDH3B, IDO1, IGF1R, IGFBP5, IL10, IL12B, IL4, ILK, ITGA4, ITGAL, KISS1, KISS1R, KITLG, KRT1, LAMB1, LATS1, LIG1, LIN28A, LIN28B, LIPE, LLGL2, LMO7, MAPK12, MAPK8, MARK2, MCEE, MCM2, MDH1, MDH1B, MDM2, METAP2, MLH1, MLH3, MMUT, MSH3, MSRA, MYC, MYCN, MYH10, NECTIN3, NODAL, NOS2, NOS3, NOTCH2, NOTCH3, NOTCH4, NRP2, NT5E, NUDT6, OXCT2, PARD3, PARD6A, PATJ, PC, PDK3, PDK4, PDPR, PGAM2, PGLS, PGM2, PIF1, PLA2G4A, PLA2G5, PLAT, PLCG1, PMS1, PMS2, PPL, PRDX5, PRKAA2, PRKCB, PRNP, PROK2, PTCH1, PTGES3, PTGR1, PYCARD, RAB5A, RAD18, RAD21, RAD51, RASA1, RASSF1, RBBP8, RFC1, RNF8, S1PR1, SART1, SDHA, SGCE, SHH, SIGLEC11, SIRPB1, SIRT6, SKP2, SLC2A1, SLC39A6, SLX4, SMAD6, SMG6, SNAI1, SORBS1, SOX2, STN1, SUCLA2, SUCLG1, SYMPK, TALDO1, TCF20, TCF3, TEP1, TERF1, TERT, TGFA, TGFB2, THBS2, TIAM1, TIE1, TIMP1, TJP2, TJP3, TMEFF1, TMEM132A, TNF, TNFSF10, TNKS2, TOPBP1, TP73, TPP1, TRAPPC6A, TXNRD1, UQCRFS1, VCL, WASF2, WWC1, XBP1, XIAP, XPA, XPC, YAP1, YBX3

Column: 13058_2018_940_MOESM1_ESM.xlsx-Table_S2-Gene
Genes (192): ABCA9, ABCC11, ACD, ADAM11, ADAMTS3, ADAMTS8, ADGRD2, ADPRHL1, ALDH6A1, ALKBH8, ALS2CL, AMBN, AMFR, ANG, AOC2, APLP1, ARMC8, ARSH, ARSK, ATP2B4, BLZF1, C8A, C8B, C9orf72, CALD1, CCDC62, CCZ1, CD5L, CDC25C, CFH, CFTR, CHAT, CHTF18, CIMIP2A, CLEC3B, COL18A1, COL21A1, COL3A1, CORIN, CORO1C, CPZ, CSF1, CSF2, DEFB124, DEFB134, DEPDC5, DHRS12, DLX1, DNAH12, DOCK6, DRC2, DVL1, ECM2, EED, EGFL6, EMID1, ENG, EYS, F2, FAM170B, FBLN1, FBN2, FGF9, FGFBP1, FLT4, FOXM1, FOXP1, FRMD1, FURIN, GAP43, GJC3, GPC5, GPR15, GRHL3, GTSF1L, H4C16, HABP2, HBP1, HCAR1, HMMR, IFNAR1, IGFALS, IL7, IRF8, IRX5, ITGB4, ITGB6, JPH1, KARS1, KCNK10, KRT9, LAMB2, LAMC1, LAMC2, LECT2, LOX, LRRC45, MAMSTR, MBD5, MED28, METTL13, METTL14, MFAP4, MMP1, MMP11, MMP7, MRPL45, MTHFD1L, MYB, NAF1, NARF, NCKAP1L, NCOA4, NIM1K, NOX1, NPY2R, OR4D5, PAPLN, PDCD10, PFKFB2, PGLYRP2, PITPNM3, PLCH1, PLG, PPP1R3D, PPRC1, PRLHR, PSAP, PSMA5, PSMA8, PUS7L, RGN, RPGRIP1L, RPIA, RTN2, RTN4RL1, S100A6, S100PBP, SCP2, SCUBE1, SERHL2, SERPINB12, SERTAD4, SH3PXD2A, SHC1, SLC23A2, SLC30A7, SLC39A12, SLC44A5, SLC7A4, SLC7A6, SLCO1B3, SLK, SNX32, SORBS3, SPNS1, SRARP, STEEP1, STIP1, SULT1C3, SYNE3, TGFB1, TM9SF1, TMEM150B, TMEM31, TMEM86A, TNFAIP6, TNFRSF10D, TRAPPC10, TRIM56, TSHZ2, TYW1, VARS1, VEGFA, VWC2, VWF, WDR64, WRAP53, XAGE2, XAGE5, XPO7, YIF1B, ZBTB33, ZBTB42, ZNF212, ZNF260, ZNF280D, ZNF408, ZNF552, ZNF559, ZNF837, ZP2

Column: 13058_2018_940_MOESM1_ESM.xlsx-Table_S2-ENSG
Genes (189): ABCA9, ABCC11, ACD, ADAM11, ADAMTS3, ADAMTS8, ADGRD2, ADPRHL1, ALDH6A1, ALKBH8, ALS2CL, AMBN, AMFR, ANG, AOC2, APLP1, ARMC8, ARSH, ARSK, ATP2B4, BLZF1, C8A, C8B, C9orf72, CALD1, CCDC62, CCZ1, CD5L, CDC25C, CFH, CFTR, CHAT, CHTF18, CIMIP2A, CLEC3B, COL18A1, COL21A1, COL3A1, CORIN, CORO1C, CPZ, CSF1, CSF2, DEFB124, DEFB134, DEPDC5, DHRS12, DLX1, DNAH12, DOCK6, DRC2, DVL1, ECM2, EED, EGFL6, EMID1, ENG, EYS, F2, FAM170B, FBLN1, FBN2, FGF9, FGFBP1, FLT4, FOXM1, FOXP1, FRMD1, FURIN, GAP43, GJC3, GPC5, GPR15, GRHL3, GTSF1L, H4C16, HABP2, HBP1, HCAR1, HMMR, IFNAR1, IGFALS, IL7, IRF8, IRX5, ITGB4, ITGB6, JPH1, KARS1, KCNK10, KRT9, LAMB2, LAMC1, LAMC2, LECT2, LOX, LRRC45, MAMSTR, MBD5, MED28, METTL13, METTL14, MFAP4, MMP1, MMP11, MMP7, MTHFD1L, MYB, NAF1, NARF, NCKAP1L, NIM1K, NOX1, NPY2R, OR4D5, PAPLN, PDCD10, PFKFB2, PGLYRP2, PITPNM3, PLCH1, PLG, PPP1R3D, PPRC1, PRLHR, PSAP, PSMA5, PSMA8, PUS7L, RGN, RPGRIP1L, RPIA, RTN2, RTN4RL1, S100A6, S100PBP, SCP2, SCUBE1, SERHL2, SERPINB12, SERTAD4, SH3PXD2A, SHC1, SLC23A2, SLC30A7, SLC39A12, SLC44A5, SLC7A4, SLC7A6, SLCO1B3, SLK, SNX32, SORBS3, SPNS1, SRARP, STEEP1, STIP1, SULT1C3, SYNE3, TGFB1, TM9SF1, TMEM150B, TMEM31, TMEM86A, TNFAIP6, TNFRSF10D, TRAPPC10, TRIM56, TSHZ2, TYW1, VARS1, VEGFA, VWC2, VWF, WDR64, WRAP53, XAGE5, XPO7, YIF1B, ZBTB33, ZBTB42, ZNF212, ZNF260, ZNF280D, ZNF408, ZNF552, ZNF559, ZNF837, ZP2

Column: 13058_2018_940_MOESM1_ESM.xlsx-Table_S7-Gene
Genes (18): ABCC11, ACOX2, AGER, CFLAR, CST6, CYP2S1, DEFB134, DLX1, F2, FANCD2, IL4, IRX5, ITGB6, LIN28B, PSMA8, RASSF1, SHC1, TNFRSF10D

Column: 13058_2018_Article_940.nxml--Unnamed_0; 13058_2018_Article_940.nxml--Unnamed_4
Caption: 11 of the 20 proteins (55%) were negatively associated with AD (Tables 2 and **3**)  Candidate proteins without annotated gene expression in breast tissueENSGENSG00000204305ENSG00000167600ENSG00000205882ENSG00000175315ENSG00000144355ENSG00000180210ENSG00000113520ENSG00000187772ENSG00000154611
Genes (9): AGER, CST6, CYP2S1, DEFB134, DLX1, F2, IL4, LIN28B, PSMA8
